Paper: PMC12570045
Source: Rummagene, which extracts columns of genes from supplementary tables. Genes are given as human symbols even where the study used another organism, and not in the table's order.

Column: JEV2-14-e70179-s002.pdf-4-Unnamed_0; JEV2-14-e70179-s005.pdf-13-Unnamed_0; JEV2-14-e70179-s005.pdf-13-Unnamed_3
Genes (6): CD63, CD81, CD9, H3C14, SLC28A3, TSG101

Column: JEV2-14-e70179-s004.pdf-0-Unnamed_0
Genes (6): DCK, SLC28A1, SLC28A3, SLC29A1, TK1, TK2

Column: JEV2-14-e70179-s004.pdf-0-Unnamed_6
Genes (8): CMPK1, DCK, NT5C2, SLC28A1, SLC28A3, SLC29A1, TK1, TK2

Column: JEV2-14-e70179-s004.pdf-1-CNT1
Genes (10): ABCB1, ABCG2, CMPK1, DCK, GAPDH, NT5C2, SLC28A3, SLC29A1, TK1, TK2

Column: JEV2-14-e70179-s004.pdf-3-Unnamed_0
Genes (8): DCK, H3C14, NT5C2, SLC28A1, SLC28A3, SLC29A1, TK1, TK2

Column: JEV2-14-e70179-s004.pdf-3-Unnamed_4
Genes (9): DCK, GAPDH, H3C14, NT5C2, SLC28A1, SLC28A3, SLC29A1, TK1, TK2

Column: JEV2-14-e70179-s004.pdf-4-Unnamed_0; JEV2-14-e70179-s004.pdf-4-Unnamed_5; JEV2-14-e70179-s004.pdf-4-Unnamed_9
Genes (6): GAPDH, H3C14, NT5C2, SLC28A1, SLC28A3, SLC29A1

Column: JEV2-14-e70179-s004.pdf-7-Unnamed_0; JEV2-14-e70179-s004.pdf-7-Unnamed_3
Genes (7): CD63, CD81, CD9, GAPDH, H3C14, SLC28A3, TSG101

Column: JEV2-14-e70179-s005.pdf-0-CNT1
Genes (7): CMPK1, DCK, NT5C2, SLC28A3, SLC29A1, TK1, TK2

Column: JEV2-14-e70179-s005.pdf-3-Unnamed_0
Genes (5): GAPDH, NT5C2, SLC28A1, SLC28A3, SLC29A1

Column: JEV2-14-e70179-s005.pdf-6-Unnamed_0
Genes (8): CD63, CD81, CD9, GAPDH, H3C14, SLC28A3, TK1, TSG101

Column: JEV2-14-e70179-s005.pdf-6-Unnamed_2
Genes (7): CD63, CD81, CD9, H3C14, SLC28A3, TK1, TSG101

Column: JEV2-14-e70179-s001.docx-0-mRNA
Genes (6): H3C14, RPLP0, RPS23, RPSA, SLC28A3, TTN
